Paper: PMC4259106
Gene lists read by software from the paper's tables and supplementary files (Rummagene). Names were converted to human gene symbols, whatever the organism studied; row order is not kept.

Column: DataSheet1.XLSX-Chow_et_al_2012-Unnamed_1; DataSheet1.XLSX-Voineagu_et_al_2011-Unnamed_1
Caption: brain. Expression values for each probe were then shifted and scaled to a range [0,**1**]  Click here for additional data file
Genes (51): ACTR3, ADCYAP1, ADRA1A, ATAD1, DLG4, DRD1, DRD2, DRD4, EGFR, FGFR2, GABRG2, GAD1, GLS, GLUD1, GLUD2, GLUL, GRIK1, GRIK2, GRIK3, GRIN1, HTR2A, LRRTM1, LRRTM2, MAF1, MTMR2, NETO1, NF1, NLGN3, NPY2R, NPY5R, NRXN1, NTRK1, NTRK2, PLA2G6, PRKCE, PRKCZ, PRODH, PRODH2, PTGS2, RELN, SHANK1, SHANK3, SLC17A7, SLC32A1, SLC6A1, SRPX2, STXBP1, SYP, SYT1, TAC1, TACR1

Column: fnins-08-00394.nxml--Symbol
Caption: large scale studies of copy number variation and protein sequence variants (Pinto et al., **2**)  Known mutations in ASD for excitatory and inhibitory genesELFN1GRIK2NRXN1RELNSLC6A1STXBP1CEP112GAD1MTMR2NF1
Genes (10): CEP112, ELFN1, GAD1, GRIK2, MTMR2, NF1, NRXN1, RELN, SLC6A1, STXBP1
